Source: Rummagene, which extracts columns of genes from supplementary tables. Genes are given as human symbols even where the study used another organism, and not in the table's order.

Genes (5): AGAP1, HOXD12, PCDHGA4, PRKCZ, ZFP42
Column: 13073_2015_136_MOESM2_ESM.xlsx-All_data-Gene

Genes (9): ADAMTS8, CD200, GPR108, MDK, MYSM1, NCAM1, NFKB1, PREPL, TSPAN2
Column: 13073_2015_136_MOESM1_ESM.docx-3-Ensembl_ID; 13073_2015_136_MOESM1_ESM.docx-3-Gene_symbol

Paper: PMC4354990
